Paper: PMC11895392
Source: Rummagene, which extracts columns of genes from supplementary tables. Genes are given as human symbols even where the study used another organism, and not in the table's order.

Column: 13046_2025_3347_MOESM1_ESM.docx-1-GENE
Genes (10): GALC, GAPDH, RBM10, S1PR1, S1PR2, S1PR3, S1PR4, S1PR5, SPHK1, SPHK2
